Paper: PMC6345036
Gene lists read by software from the paper's tables and supplementary files (Rummagene). Names were converted to human gene symbols, whatever the organism studied; row order is not kept.

Column: 13059_2019_1628_MOESM3_ESM.xlsx-Table_S7-MAGeCKiBAR
Caption: Image Lab software, and data are presented as the mean ± s.d. (n = **3**)  Table S4. Results of the human genome-scale sgRNAiBAR library screening at different MOI for the cytotoxicity of TcdB using conventional MAGeCK analysis. Table S5. Results of the human genome-scale sgRNAiBAR library screening for the cytotoxicity of 6-TG using MAGeCKiBAR analysis. Table S6. Results of the human genome-scale sgRNAiBAR library screening for the cytotoxicity of 6-TG using conventional MAGeCK analysis. Table S7. Top 20 gene list of two biological replicates using MAGeCKiBAR and MAGeCK analysis. Table S8. sgRNA design for the functional validation of candidate genes from 6-TG screening and sgRNA design for the test of iBAR effects on activity. Table S9. Primers used for PCR amplification of the genomic DNAs and for library construction. Table S10. Comparison of the numbers of cells required for CRISPR library construction for TcdB screenings at different MOIs. (XLSX 12014 kb)
Genes (19): ACSBG1, ACTR3C, AKTIP, AUTS2, CALCRL, CALM2, EVA1B, FMN2, HPRT1, ISLR2, ITGB1, KIFAP3, LRRC42, OSBPL3, PPP1R17, SH2D1A, SRGAP2, TCF21, TOR1AIP1

Column: 13059_2019_1628_MOESM3_ESM.xlsx-Table_S7-Unnamed_2
Genes (20): ACSBG1, ACTR3C, AKTIP, ATP6V0C, AUTS2, CALCRL, CALM2, EVA1B, FMN2, HPRT1, ISLR2, ITGB1, KIFAP3, LRRC42, PPIP5K2, PPP1R17, SH2D1A, SRGAP2, TCF21, TOR1AIP1

Column: 13059_2019_1628_MOESM3_ESM.xlsx-Table_S7-MAGeCK
Genes (19): ACTR3C, AKTIP, AUTS2, C4BPB, CALCRL, CALM2, FGF13, FMN2, GOLM1, HPRT1, ITGB1, KIFAP3, MYL6, PPIP5K2, PPP1R17, SPSB2, SRGAP2, TOR1AIP1, VIT

Column: 13059_2019_1628_MOESM3_ESM.xlsx-Table_S7-Unnamed_6
Genes (19): AKTIP, APRT, AUTS2, CD93, CXorf51B, EPPK1, FGF13, FMN2, GALR1, GPAA1, HCRTR2, HPRT1, HSDL1, ITGB1, KCNK6, LONRF2, SAP25, SRR, TMPRSS11E
